Paper: PMC11830883
Source: Rummagene, which extracts columns of genes from supplementary tables. Genes are given as human symbols even where the study used another organism, and not in the table's order.

Column: AJLM-14-2394.nxml-TABLE_2-Marker
Genes (15): ANPEP, CD14, CD19, CD22, CD33, CD34, CD4, CD7, CD8A, CEACAM6, FCGR1A, FUT4, KIT, MME, NCAM1

Column: AJLM-14-2394.nxml-TABLE_3-Marker
Genes (8): ANPEP, CD19, CD22, CD33, CD34, CEACAM6, MME, MPO
